Gene lists read by software from the paper's tables and supplementary files (Rummagene). Names were converted to human gene symbols, whatever the organism studied; row order is not kept.

Genes (20): ADNP, BRD2, CHD2, CNOT2, GPBP1L1, HIC2, KMT2B, MNT, NOAZFP, PHF6, PIAS1, PLAGL2, PQBP1, SIN3A, SLTM, TSC22D4, UBE2L3, YEATS4, ZBED6, ZNF669
Column: mmc2.xlsx-CRISPRi_guide_sequences_1-Target

Genes (1066): ABCB10, ABCE1, ABL1, ABO, ACACA, ACAT2, ACSL3, ACTB, ACTG1, ACTN4, ACTR2, ACTR3, ACYP2, ADAM10, AFG2A, AGAP1, AGFG1, AGPAT4, AHCTF1, AHI1, AK2, AKAP11, ALAS2, ALG5, ALG8, ALOX5, AMD1, AMOTL1, ANAPC1, ANAPC5, ANAPC7, ANK1, ANKRD11, ANKRD12, ANKRD27, ANKRD28, ANO10, ANO6, ANP32B, ANP32E, ANTXR2, APC, APOC1, APOE, ARFGEF1, ARHGAP12, ARHGAP6, ARIH2, ARL15, ARL6IP1, ARPC5, ASAH1, ASH2L, ASIC4, ASPM, ASRGL1, ATAD2, ATAD2B, ATF7IP, ATF7IP2, ATG5, ATM, ATP1A1, ATP2A2, ATP5F1B, ATP5F1D, ATP5MC1, ATP5MC3, ATP5MF, ATP5MJ, ATP5MK, ATP5PB, ATP5PF, ATP6V0B, ATP7B, ATR, ATXN2L, AURKAIP1, BAZ1B, BAZ2B, BBX, BCAP31, BCAS3, BCAT1, BCKDHB, BCLAF1, BHLHE40, BICD1, BLVRB, BNIP3L, BRD9, BSG, BTF3L4, BZW2, C1GALT1, C1QBP, C9orf78, CACYBP, CALM1, CAND1, CANX, CAP1, CAPN7, CCAR1, CCDC138, CCDC18, CCDC47, CCDC91, CCND3, CCNI, CCNY, CCPG1, CCT2, CCT3, CCT4, CCT5, CCT6A, CCT8, CD2AP, CD47, CD53, CD55, CD99, CDC14A, CDC37, CDKAL1, CEBPZ, CELF1, CELF2, CENPE, CENPF, CENPK, CENPP, CEP170, CEP192, CEP295, CEP83, CEP85L, CEPT1, CERS6, CERT1, CFAP298, CFAP97, CFDP1, CFL1, CHCHD10, CHCHD2, CHD1, CHD7, CHI3L2, CISD2, CKLF, CLCN3, CLEC2D, CLIC1, CLINT1, CLNS1A, CMBL, CMIP, CMSS1, CMTM6, CMTM7, CNBP, CNOT1, CNPY2, CNST, COA1, COCH, COL18A1, COL4A5, COLGALT2, COMT, CORO1C, COX4I1, COX5A, COX5B, COX6A1, COX7A2, COX8A, COXFA4, CPEB4, CPED1, CPNE8, CPQ, CPVL, CR1L, CRKL, CRYM, CSDE1, CST3, CSTB, CTAG2, CTNND1, CTSC, CTSH, CTSL, CUL1, CYBA, CYCS, CYP3A5, CYP51A1, DAAM1, DARS1, DCUN1D5, DDT, DDX10, DDX17, DDX18, DDX21, DDX39B, DDX50, DEK, DENND5B, DGCR8, DGKH, DHX15, DHX9, DIAPH1, DIAPH3, DIP2A, DIP2B, DIPK1A, DLD, DMXL1, DNAJC1, DNAJC7, DNAJC9, DNM1L, DNMT1, DNPH1, DOCK2, DOP1A, DPP10, DUT, DYNC2I1, E2F3, EBPL, ECPAS, EEA1, EEF1A1, EEF1B2, EEF1D, EEF1E1, EEF1G, EEF2, EEIG2, EGFL7, EHBP1, EIF1, EIF1AX, EIF2AK1, EIF2S2, EIF2S3, EIF3A, EIF3E, EIF3H, EIF3L, EIF3M, EIF4A1, EIF4A2, EIF4B, EIF4E, EIF4EBP1, EIF4G1, EIF4G3, EIF5, EIF5A, EIF5B, ELL2, ELOC, ELOVL5, EML4, EMP3, ENO1, ENOSF1, ENY2, EPB41L2, EPB41L4A, EPM2AIP1, EPOR, EPRS1, ERH, ERMAP, ERP44, ERV3-1, ESF1, EVI5, EXOC2, EXOSC8, EZH2, FAM13A, FAM162A, FAM178B, FAM184A, FAM20B, FANCL, FAR1, FARS2, FARSB, FAXDC2, FBXL17, FDPS, FER, FGF13, FHIT, FKBP3, FKBP5, FNDC3B, FOXJ3, FOXN2, FRYL, FTL, FUS, FUT8, FYN, G3BP1, G3BP2, GAB2, GAD1, GADD45A, GAL, GALNT7, GAPDH, GAPVD1, GART, GATAD2B, GDI2, GLB1, GLCE, GLO1, GLS, GMDS, GMNN, GNAQ, GNG5, GNL3, GOPC, GP1BB, GPCPD1, GPHN, GPX4, GRB10, GRB2, GRN, GSE1, GSPT1, GSTCD, GSTP1, GTF2F2, GTF2I, GTPBP4, GTSF1, GYPA, GYPB, GYPC, GYPE, H1-10, H2AC25, H2AC6, H2AZ1, H2AZ2, H2BC15, H3-3A, H3-3B, H4C3, HADHB, HAX1, HBA1, HBG1, HBG2, HBZ, HDAC2, HDLBP, HEATR1, HECTD4, HEPH, HIC2, HINT1, HIPK2, HIVEP3, HLTF, HMBOX1, HMGA1, HMGB2, HMGCR, HMGN5, HNRNPA1, HNRNPA2B1, HNRNPA3, HNRNPAB, HNRNPD, HNRNPDL, HNRNPF, HNRNPH3, HNRNPLL, HNRNPM, HNRNPU, HSD17B11, HSP90AA1, HSP90AB1, HSP90B1, HSPA4, HSPA5, HSPA9, HSPD1, HSPE1, IARS1, IARS2, IER2, IGF2BP1, IGF2BP3, IL40, IL6ST, ILF3, IMMT, INPP4A, INTS9, IPO5, IQCB1, IQGAP1, IQGAP2, ITFG1, ITGB3BP, ITPR1, ITPR2, ITSN2, JAK1, KANSL1L, KAT2B, KCNQ5, KDELR1, KEL, KHDRBS1, KIAA0586, KIFAP3, KLHDC10, KPNA3, KPNB1, KRAS, KRT8, KSR1, LAMB1, LAPTM4B, LAPTM5, LARP4, LARP4B, LARS1, LATS1, LBR, LDHA, LDHB, LEPR, LEPROT, LEPROTL1, LGR4, LIN28B, LMAN1, LMO2, LNPK, LRCH1, LRMDA, LRP6, LRPPRC, LRRC8B, LRRC8C, LRRC8D, LSM3, LSM4, LSM5, LSM7, LSM8, LTAP1, LTBP1, LUC7L, LY6E, LYN, LYPLA1, LYRM4, MACF1, MACO1, MAML3, MAN2A2, MAP1B, MAP2K5, MAP3K7, MARCHF3, MARCKSL1, MARK3, MBD5, MBNL1, MBNL2, MCFD2, MCU, MDH2, MDK, MDN1, MEF2C, MEIOB, MESD, MGA, MGAT5, MGST1, MIA2, MICOS10, MIF, MIMS2, MITF, MMS22L, MOB1B, MORF4L2, MPZL1, MRPL13, MRPL3, MRPS25, MRPS27, MRPS5, MRTFB, MS4A3, MS4A4A, MSH2, MSMO1, MSN, MT-ND2, MT-ND3, MTDH, MTHFD1L, MTHFD2, MYB, MYC, MYL12A, MYL4, MYL6, MYO18B, MYO6, MZT2A, NAA15, NAA25, NAA50, NAP1L1, NARF, NARS2, NASP, NBAS, NCAPD3, NCOA1, NCOA4, NDC1, NDFIP2, NDUFA11, NDUFA12, NDUFA7, NDUFAB1, NDUFAF2, NDUFB10, NDUFB2, NDUFC2, NDUFS5, NDUFS6, NEK1, NENF, NET1, NFATC3, NFE2L2, NFIA, NIFK, NME1, NME2, NOL7, NONO, NOP10, NOP56, NOP58, NPL, NPM1, NPRL3, NR6A1, NRIP1, NSA2, NSMAF, NT5C3A, NUCLEOLIN, NUDC, NUFIP2, NUP107, NUP153, NUP155, NUP160, NUP210, OAZ1, OCIAD1, ODF2L, OGT, OLA1, OPA1, ORC2, OSBPL6, OSTC, P4HA1, PA2G4, PABPC1, PABPN1, PAICS, PAK2, PAM, PAPSS1, PARK7, PCBP1, PCNX4, PDCD11, PDCD4, PDCD5, PDE4DIP, PDE8A, PDIA4, PDIA6, PEBP1, PFDN2, PFN1, PGK1, PHACTR4, PHB2, PHF14, PHF19, PHF21A, PHKB, PHTF2, PI4KA, PIBF1, PIK3CB, PIKFYVE, PIM1, PITPNB, PKHD1L1, PKM, PLCG2, PLCL2, PLD3, PLEKHA5, PLOD2, PMS1, PNISR, PNN, PNPT1, POLR1D, POMP, POU6F2, PPA1, PPIA, PPIB, PPM1G, PPP1R12B, PPP2CA, PPWD1, PRAME, PRDX1, PRDX2, PRDX4, PRDX6, PRIM2, PRKAR2B, PRKCB, PRKCE, PRKD3, PRKDC, PRKN, PRMT2, PROS1, PRPF38B, PRRC2B, PRRC2C, PRSS21, PRSS57, PSAP, PSMA1, PSMA2, PSMA6, PSMA7, PSMB1, PSMD7, PTBP3, PTGES3, PTH2R, PTMA, PTP4A2, PTPRG, PUS7, RAB11FIP1, RAB27A, RABGAP1L, RACK1, RAD21, RAD51B, RALGPS2, RAN, RANBP1, RANBP2, RAPGEF2, RB1CC1, RBFOX2, RBM17, RBM27, RBM28, RBM5, RBM8A, RBMX, RBX1, RCOR1, RCOR3, RELN, RER1, RESF1, RFC3, RFX7, RHAG, RHBDD1, RHEB, RHOH, RHOT1, RIF1, RIPOR3, RLF, RNF130, RNF168, RNPC3, ROR2, RPL10, RPL10A, RPL12, RPL13, RPL13A, RPL14, RPL15, RPL17, RPL18, RPL18A, RPL19, RPL21, RPL22, RPL23, RPL23A, RPL26, RPL27, RPL27A, RPL28, RPL29, RPL3, RPL30, RPL32, RPL35, RPL36, RPL36A, RPL36AL, RPL37, RPL37A, RPL39, RPL4, RPL41, RPL5, RPL6, RPL7, RPL7A, RPL8, RPL9, RPLP0, RPLP1, RPLP2, RPN1, RPN2, RPS11, RPS12, RPS13, RPS14, RPS15, RPS15A, RPS16, RPS17, RPS18, RPS19, RPS2, RPS20, RPS21, RPS23, RPS24, RPS25, RPS26, RPS28, RPS29, RPS3, RPS3A, RPS4X, RPS5, RPS6, RPS6KC1, RPS7, RPS8, RPS9, RPSA, RRBP1, RRP15, RRP1B, RSL1D1, RSL24D1, RSRP1, RTN3, RTN4, RTTN, RUNX1, RUNX2, S100PBP, SACK1A, SAMSN1, SBF2, SBNO1, SCAPER, SCD, SCFD2, SDF2L1, SEC11A, SELENOF, SELENOP, SENP7, SEPTIN11, SEPTIN7, SERBP1, SERINC3, SERP1, SERPINF1, SET, SF1, SF3B6, SFPQ, SFT2D1, SGMS1, SIMC1, SINHCAF, SIRAL2, SKAP2, SLC16A1, SLC1A5, SLC20A1, SLC20A2, SLC22A23, SLC25A21, SLC25A3, SLC25A37, SLC25A5, SLC25A6, SLC2A1, SLC2A3, SLC30A10, SLC38A2, SLC38A6, SLC39A3, SLC39A8, SLC3A2, SLC44A5, SLC4A7, SLC60A2, SLIRP, SMAP2, SMARCA4, SMARCC1, SMC3, SMC4, SMG1, SMS, SMYD3, SNRPB, SNRPB2, SNRPC, SNRPD1, SNRPD2, SNRPE, SNRPF, SNRPG, SNU13, SNX13, SNX5, SNX9, SOCS2, SPAG9, SPCS2, SPCS3, SPEN, SPIDR, SPN, SPRED2, SPTBN1, SREK1IP1, SRP72, SRP9, SRPK1, SRSF2, SRSF3, SRSF7, SSB, SSBP1, SSBP2, SSR1, SSR2, SSR3, SSX2IP, ST8SIA6, STMN1, STON2, STT3B, STX16, STX3, STXBP5, STXBP6, SUB1, SUGCT, SUMF2, SUPT3H, SUSD1, SYCP2, SYNCRIP, TAF15, TAF1D, TAFA2, TANC2, TANGO2, TARS1, TASP1, TBC1D4, TBL1X, TBL1XR1, TBPL1, TCERG1, TCF25, TCF4, TCP1, TECR, TESC, TFAM, TFDP2, TFPI, TGFBR1, THADA, THRB, TIMM13, TIMM17A, TJP2, TKT, TLN1, TMA16, TMBIM6, TMED2, TMED9, TMEM116, TMEM123, TMEM14C, TMEM161B, TMEM209, TMEM97, TMOD1, TMPO, TMSB10, TMSB4X, TMX1, TMX2, TNFAIP8, TNPO3, TNRC6A, TNRC6B, TOMM20, TOMM6, TOP2A, TOP2B, TOPBP1, TP53BP2, TPI1, TPM3, TPP2, TPT1, TPTE, TPX2, TRAP1, TRIO, TRIT1, TRMT10C, TRMT11, TSC22D1, TSC22D2, TSEN15, TSPAN32, TTC17, TTC3, TUBA1B, TUBB, TUFM, TXN, TXNDC12, TXNDC17, TXNIP, UBA2, UBA52, UBE2D2, UBE2E1, UBE2G2, UBE2H, UBE2L3, UBE2N, UBE2S, UBN2, UBXN2A, UCHL3, UCHL5, UQCR11, UQCRH, UQCRQ, USO1, USP10, USP12, USP20, USP3, USP48, VCL, VDAC1, VDAC2, VIM, VMP1, VPS13D, VPS35, VPS45, VRK1, WASF2, WASL, WDFY2, WDR12, WDR43, WIPF3, WRN, WWOX, XPO1, XPOT, XPR1, XRCC4, XRN1, XRN2, YARS1, YBX1, YDJC, YEATS2, YES1, YTHDC1, YWHAB, ZBTB35, ZC3HAV1, ZFPM2, ZMPSTE24, ZNF100, ZNF124, ZNF138, ZNF148, ZNF248, ZNF273, ZNF292, ZNF429, ZNF431, ZNF451, ZNF595, ZNF708, ZNF714, ZNF83, ZRANB3
Column: mmc3.csv--Unnamed_0

Genes (6): GATA1, GATA2, GATA3, GATA4, GATA5, GATA6
Column: mmc4.xlsx-Sheet1-Unnamed_1

Paper: PMC12859477
